Paper: PMC9568584
Gene lists read by software from the paper's tables and supplementary files (Rummagene). Names were converted to human gene symbols, whatever the organism studied; row order is not kept.

Column: 42003_2022_3992_MOESM4_ESM.xlsx-Supp_Data_2-Genes_co-expressed_with_the_LEPR_gene_in_hypothalamus; 42003_2022_3992_MOESM4_ESM.xlsx-Supp_Data_2-Unnamed_1; 42003_2022_3992_MOESM5_ESM.xlsx-MAVAN_HPT-GENE
Caption: the human HPT. The list of common SNPs was subjected to linkage disequilibrium clumping (r**2**)  Supplementary Data 2
Genes (109): ACVR1C ADAM17 AGPS ALS2 ANKRD49 API5 ARHGEF12 B3GALT1 BIRC2 BMPR1A BNIP2 BPTF CAPZA1 CCDC110 CDK17 CPNE3 DENND4A DENND5B DHX15 DHX40 DNAJC13 DYRK2 EFNB2 EMB ERC1 FKTN FSD1L FST FXR1 GALNT1 GLCE GNPDA1 HECTD1 HIF1AN HLTF IKZF5 IMPACT IPO7 KLHDC1 KPNA4 KRR1 LEPR LMAN2L LYPLA1 MAP3K2 MAP4K3 MCPH1 MPPED2 MSH2 MYO9A NAA15 NIPA2 NPY1R NRP1 NRP2 ORMDL1 PARG PBRM1 PCF11 PDCD10 PGAP1 PHF20 PIKFYVE PPM1E PPM1K PPP2R5E PTCD2 RAB18 RAB3GAP2 RAD17 RASA2 RB1 RBBP8 RCHY1 RIF1 RNGTT RPA1 RSBN1L RSF1 SENP8 SLC12A6 SLC33A1 SMCHD1 SMURF2 SNX2 SSR1 STRN3 TAOK1 TASOR2 TBPL1 TDRD9 TEX10 THUMPD1 TMEM33 TMX3 TNKS TRAPPC11 TSEN2 UGGT1 UPF2 VPS13A WBP4 XPO1 XPO7 YIPF4 ZBTB41 ZDHHC17 ZMYM4 ZRANB2

Column: 42003_2022_3992_MOESM5_ESM.xlsx-MAVAN_PFC-GENE; 42003_2022_3992_MOESM3_ESM.xlsx-Supp_Data_1-Genes_co-expressed_with_the_LEPR_gene_in_PFC
Caption: used to calculate the ePRS in each cohort can be found in Supplementary Data **3**  Supplementary Data 3
Genes (174): ACAA2 ACADS ADCK5 ADRA2A AKAP7 AKT1 ANAPC11 ASCL1 BACE2 BCL6B BCL7C CAMK1 CASKIN1 CAV2 CCBE1 CCDC124 CCDC28B CD151 CD300A CDC34 CDK1 CHCHD3 CHRNA2 CIB2 CNN2 CNTFR COL15A1 COL1A1 COMMD6 COTL1 CPXM1 CREB3L1 CXADR CXCL1 CXCL16 CYB5R3 CYFIP1 DAB2 DDX49 DERA DPEP1 DTYMK DYNLT1 DYRK2 EEF1G EFEMP2 ELN EMCN ENTREP2 ERH ETV4 EVL EYA2 FADS2 FANCG FBL FCHSD2 FJX1 FOXC1 FOXH1 FPR1 GSG1 HCN3 HEBP2 HIF3A HSPG2 HTRA3 HYAL2 INHBB ITGB5 JAM2 JUND KCTD11 KCTD15 LAMA4 LAMC1 LAMC3 LASP1 LHX2 LIMA1 LMNB1 LOXL1 LTBP1 MACROH2A2 MARK4 MFAP2 MIF MOSPD3 MPG MSI1 MYBL2 MYCT1 MYL4 NAT14 NFE2L3 NOTCH3 NPAS3 NT5E NXPH1 NXPH3 ORAI1 PALM PATZ1 PCDHGA6 PGD PITPNC1 PKLR PLAC9 PLAT PNMT POLD1 PON2 PPP4C PRX PTN RASSF1 RASSF7 RAVER1 RHBDD3 RHOJ RNASEH2A RNF122 RNF2 RPL14 RPL22L1 RPL23 RPL7 RPS25 RPS3 SCARB1 SDCCAG8 SDK1 SEMA5A SERTAD3 SIPA1 SLC16A9 SLC19A1 SLC25A39 SLC29A4 SLC2A1 SLC2A10 SLC4A4 SMO SNRPD2 SOCS1 SOX21 SPINT1 SRD5A1 STK32B STMN1 SUCLG2 TAP1 TBX3 TBXA2R TCN2 TDG TES TFPI TLE3 TMCO1 TNRC18 TOB2 TPM2 TRIOBP TUBB6 UBA52 UBTD1 UCP2 UPK2 UST VASN VCAM1 YPEL1 ZMYND10

Column: 42003_2022_3992_MOESM5_ESM.xlsx-GUSTO_PFC-GENE
Caption: used to calculate the ePRS in each cohort can be found in Supplementary Data **3**  Supplementary Data 3
Genes (170): ACAA2 ACADS ADCK5 ADRA2A AKAP7 AKT1 ASCL1 BACE2 BCL6B BCL7C CAMK1 CASKIN1 CAV2 CCBE1 CCDC124 CCDC28B CD151 CD300A CDC34 CDK1 CHCHD3 CHRNA2 CIB2 CNN2 CNTFR COL15A1 COL1A1 COMMD6 COTL1 CPXM1 CREB3L1 CXADR CXCL1 CXCL16 CYB5R3 CYFIP1 DAB2 DDX49 DERA DPEP1 DTYMK DYNLT1 DYRK2 EEF1G EFEMP2 ELN EMCN ENTREP2 ERH ETV4 EVL EYA2 FADS2 FANCG FBL FCHSD2 FJX1 FOXC1 FOXH1 FPR1 GSG1 HIF3A HSPG2 HTRA3 INHBB ITGB5 JAM2 JUND KCTD11 KCTD15 LAMA4 LAMC1 LAMC3 LASP1 LHX2 LIMA1 LMNB1 LOXL1 LTBP1 MACROH2A2 MARK4 MFAP2 MIF MOSPD3 MPG MSI1 MYBL2 MYCT1 MYL4 NAT14 NFE2L3 NOTCH3 NPAS3 NT5E NXPH1 NXPH3 ORAI1 PALM PATZ1 PCDHGA6 PGD PITPNC1 PKLR PLAC9 PLAT PNMT POLD1 PON2 PPP4C PRX PTN RASSF1 RASSF7 RAVER1 RHBDD3 RHOJ RNASEH2A RNF122 RNF2 RPL14 RPL22L1 RPL23 RPL7 RPS25 RPS3 SCARB1 SDCCAG8 SDK1 SEMA5A SERTAD3 SIPA1 SLC16A9 SLC19A1 SLC25A39 SLC2A1 SLC2A10 SLC4A4 SMO SNRPD2 SOCS1 SOX12 SOX21 SPINT1 SRD5A1 STK32B STMN1 SUCLG2 TAP1 TBX3 TBXA2R TCN2 TDG TES TFPI TLE3 TMCO1 TNRC18 TOB2 TPM2 TRIOBP TUBB6 UBA52 UBTD1 UCP2 UPK2 UST VASN VCAM1 YPEL1 ZMYND10

Column: 42003_2022_3992_MOESM5_ESM.xlsx-GUSTO_HPT-GENE
Caption: used to calculate the ePRS in each cohort can be found in Supplementary Data **3**  Supplementary Data 3
Genes (106): ACVR1C ADAM17 AGPS ALS2 ANKRD49 API5 ARHGEF12 B3GALT1 BIRC2 BMPR1A BNIP2 BPTF CAPZA1 CCDC110 CDK17 CPNE3 DENND4A DENND5B DHX15 DHX40 DNAJC13 DYRK2 EFNB2 EMB ERC1 FKTN FSD1L FST FXR1 GALNT1 GLCE GNPDA1 HECTD1 HIF1AN HLTF IKZF5 IMPACT IPO7 KLHDC1 KPNA4 KRR1 LEPR LMAN2L LYPLA1 MAP3K2 MAP4K3 MCPH1 MPPED2 MSH2 MYO9A NAA15 NIPA2 NPY1R NRP1 NRP2 ORMDL1 PARG PBRM1 PCF11 PDCD10 PGAP1 PHF20 PIKFYVE PPM1E PPM1K PPP2R5E PTCD2 RAB18 RAB3GAP2 RAD17 RASA2 RB1 RBBP8 RCHY1 RIF1 RNGTT RPA1 RSBN1L RSF1 SLC12A6 SLC33A1 SMCHD1 SNX2 SSR1 STRN3 TAOK1 TASOR2 TBPL1 TDRD9 TEX10 THUMPD1 TMX3 TNKS TRAPPC11 TSEN2 UGGT1 UPF2 VPS13A WBP4 XPO1 XPO7 YIPF4 ZBTB41 ZDHHC17 ZMYM4 ZRANB2

Column: 42003_2022_3992_MOESM3_ESM.xlsx-Supp_Data_1-Unnamed_1
Caption: the genes overexpressed in early life in comparison to adulthood (25 weeks gestation to **1**)  Supplementary Data 1
Genes (172): ACAA2 ACADS ADCK5 ADRA2A AKAP7 AKT1 ANAPC11 ASCL1 BACE2 BCL6B BCL7C CAMK1 CASKIN1 CAV2 CCBE1 CCDC124 CCDC28B CD151 CD300A CDC34 CDK1 CHCHD3 CHRNA2 CIB2 CNN2 CNTFR COL15A1 COL1A1 COMMD6 COTL1 CPXM1 CREB3L1 CXADR CXCL1 CXCL16 CYB5R3 DAB2 DDX49 DERA DPEP1 DTYMK DYNLT1 DYRK2 EEF1G EFEMP2 ELN EMCN ENTREP2 ERH ETV4 EVL EYA2 FADS2 FANCG FBL FCHSD2 FJX1 FOXC1 FOXH1 FPR1 GSG1 HCN3 HEBP2 HIF3A HSPG2 HTRA3 HYAL2 INHBB ITGB5 JAM2 JUND KCTD11 KCTD15 LAMA4 LAMC1 LAMC3 LASP1 LHX2 LIMA1 LMNB1 LOXL1 LTBP1 MACROH2A2 MARK4 MFAP2 MIF MOSPD3 MPG MSI1 MYBL2 MYCT1 MYL4 NAT14 NFE2L3 NOTCH3 NPAS3 NT5E NXPH1 NXPH3 PALM PATZ1 PCDHGA6 PGD PITPNC1 PKLR PLAC9 PLAT PNMT POLD1 PON2 PPP4C PRX PTN RASSF1 RASSF7 RAVER1 RHBDD3 RHOJ RNASEH2A RNF122 RNF2 RPL14 RPL22L1 RPL23 RPL7 RPS25 RPS3 SCARB1 SDCCAG8 SDK1 SEMA5A SERTAD3 SIPA1 SLC16A9 SLC19A1 SLC25A39 SLC29A4 SLC2A1 SLC2A10 SLC4A4 SMO SNRPD2 SOCS1 SOX21 SPINT1 SRD5A1 STK32B STMN1 SUCLG2 TAP1 TBX3 TBXA2R TCN2 TDG TES TFPI TLE3 TMCO1 TNRC18 TOB2 TPM2 TRIOBP TUBB6 UBA52 UBTD1 UCP2 UPK2 UST VASN VCAM1 YPEL1 ZMYND10

Column: 42003_2022_3992_MOESM6_ESM.xlsx-Numerical_data_Figure_3a-Genes_co-expressed_with_the_LEPR_gene_in_PFC
Caption: investigate gene ontology processes, sets as provided by GeneGO (relevant genes in the human genome)**4**  Supplementary Data 4
Genes (119): ACAA2 ACADS ADRA2A AKAP7 AKT1 ANAPC11 ASCL1 CAMK1 CASKIN1 CAV2 CCDC28B CDC34 CDK1 CHCHD3 CHRNA2 CIB2 CNN2 COL15A1 COL1A1 COMMD6 CREB3L1 CXADR CXCL1 CXCL16 CYB5R3 CYFIP1 DAB2 DDX49 DERA DTYMK DYNLT1 DYRK2 EEF1G EFEMP2 ELN EMCN ERH ETV4 EVL FADS2 FANCG FBL FOXC1 FPR1 HCN3 HEBP2 HIF3A HSPG2 HTRA3 HYAL2 ITGB5 JUND LAMA4 LAMC1 LAMC3 LHX2 LMNB1 LOXL1 LTBP1 MACROH2A2 MARK4 MFAP2 MIF MOSPD3 MPG MSI1 MYBL2 MYCT1 MYL4 NOTCH3 NPAS3 NT5E PATZ1 PGD PKLR PLAT PNMT POLD1 PPP4C RASSF1 RASSF7 RHOJ RNASEH2A RNF122 RNF2 RPL14 RPL22L1 RPL23 RPL7 RPS25 RPS3 SCARB1 SDCCAG8 SEMA5A SLC16A9 SLC19A1 SLC2A1 SLC2A10 SMO SNRPD2 SOCS1 SRD5A1 STMN1 SUCLG2 TAP1 TBX3 TCN2 TDG TES TFPI TLE3 TMCO1 TPM2 TRIOBP TUBB6 UBA52 UCP2 VCAM1 ZMYND10

Column: 42003_2022_3992_MOESM6_ESM.xlsx-Numerical_data_Figure_3b-Genes_co-expressed_with_the_LEPR_gene_in_hypothalamus
Caption: investigate gene ontology processes, sets as provided by GeneGO (relevant genes in the human genome)**4**  Supplementary Data 4
Genes (69): ACVR1C AGPS ANKRD49 API5 BMPR1A BPTF CAPZA1 CPNE3 DENND5B DHX15 DHX40 DNAJC13 EFNB2 FKTN FST FXR1 GALNT1 HECTD1 HIF1AN HLTF IKZF5 IPO7 KLHDC1 KPNA4 KRR1 LEPR LMAN2L LYPLA1 MAP3K2 MAP4K3 MCPH1 MSH2 NRP1 NRP2 PARG PBRM1 PCF11 PDCD10 PGAP1 PHF20 PPM1E PPP2R5E RAB18 RAB3GAP2 RAD17 RB1 RBBP8 RCHY1 RNGTT RPA1 RSF1 SMCHD1 SMURF2 SNX2 STRN3 TAOK1 TASOR2 TBPL1 TEX10 TNKS TRAPPC11 UGGT1 UPF2 WBP4 XPO1 XPO7 ZDHHC17 ZMYM4 ZRANB2
